Paper: PMC6744355
Gene lists read by software from the paper's tables and supplementary files (Rummagene). Names were converted to human gene symbols, whatever the organism studied; row order is not kept.

Column: v1.xml-Table_2-Gene
Genes (5): ABO, F11, F2, F5, FGG
